Paper: PMC5629997
Source: Rummagene, which extracts columns of genes from supplementary tables. Genes are given as human symbols even where the study used another organism, and not in the table's order.

Column: v2.xml-Table_1-Gene
Genes (57): ABCA4, ARL6, BBS1, BBS2, BBS9, CDHR1, CEP164, CEP290, CFAP418, CLRN1, CNGA1, CNGA3, CNGB1, CNGB3, EYS, FAM161A, FSCN2, GNAT1, GNAT2, GUCA1A, GUCA1B, GUCY2D, IFT140, IFT172, IQCB1, KIZ, MAK, NEK2, OFD1, OPN1LW, OPN1MW, OPN1SW, PCARE, PDE6A, PDE6B, PDE6C, PDE6G, PROM1, PRPH2, RAB28, RDH12, RGS9, RGS9BP, RHO, ROM1, RP1, RP1L1, RP2, RPGR, RPGRIP1, SAG, SPATA7, TOPORS, TTC8, TULP1, USH2A, WDR19
